Paper: PMC6634428 (part 2 of 2)
Gene lists read by software from the paper's tables and supplementary files (Rummagene). Names were converted to human gene symbols, whatever the organism studied; row order is not kept.

Column: pbio.3000365.s017.xlsx-DDRTree_RGC_xgboost_Importance-Feature
Caption: dimensionality reduction tree (DDRTree) algorithm of the Monocle package combined with the trajectory information (**S7 Table**)  Genes and their importance scores found by model training using xgboost to identify any different RGCs.RGC, retinal ganglion cell.(XLSX)  Click here for additional data file
Genes (527): ZNF813 RPL30 MYL9 FAM177A1 DPH7 MT2A MT-ND4 CD200 XRCC6 RPLP1 RAB2A CAPNS1 BTG2 HBG2 ID1 CHGA RBM42 ATG4B ELAVL3 SNX18 FHL1 LRRC8D PDE4B SNCA TPD52L2 FIBCD1 CEP89 BABAM1 DNAJC6 GPHN TSTD3P DAPK1 TBC1D17 ABHD12 ZNF91 ANAPC7 RPS14 APEX1 NUBP2 DCAF17 DNAJC15 MAP1B TXN ATOH7 FGFR1OP2 CYP46A1 ABCA3 CUL5 PTN BIN1 TAGLN3 ACADVL SPATA31H1 EXD2 MT-ND4L HP1BP3 MTDH HDX TMSB4X ANK3 CD163L1 FAM168A ZNF2 RSBN1L NDUFS5 RPS10 TM9SF3 AK6 RAB40C CELF4 KMT2C PLAC8 ACAD10 CALM1 MT-ND5 RGS16 GRIK2 DCP2 GNAO1 TRPM3 CHD5 BRWD1 NICOL1 PRUNE2 UBA2 THNSL2 DAPL1 SLC16A6 SPAST UBE2C PPP1R17 PVR TMEM168 GATB MT-ND3 SAT1 HPGD AZIN1 KLHL35 SNAPC3 BORCS5 SPOP RAMACL FXYD7 TUBB2A GOLGA6L10 MTG2 ZKSCAN1 C12orf75 NIBAN2 THBS2 ACTR6 SLC38A1 DYNC1LI2 TAC1 TMSB10 GPR180 TMEM68 RTN1 CLHC1 EIF3I ANAPC13 GATD1 POP7 TMEM176B ABR CPNE4 AKTIP DNAJC10 HADHA MT-ATP8 NEUROD4 ESYT2 TCEAL2 COPS3 GNAZ PTPRE SPP1 MINDY2 RO60 AGAP4 SMIM26 EIF1AY ANK2 MAN1B1 ADGRL2 SP8 H3-3B PCMT1 KDM5D JPH4 RHBDD3 SPTBN1 ATF1 BOD1L1 SVBP ABI3 FTSJ1 APBA2 LOXL1 NCKAP5L FBXL16 SHISAL1 RXRG LPL COX5B SAFB2 ATP6V1C1 TUFM TCEANC2 TMCO1 TRMO ABHD6 PRDX2 ORAI2 KHSRP DDX46 RAB18 FAM156B MSRB3 CNST SSH1 ZNF544 ACAT1 ARL6IP5 GTF3A SLC51A MARK4 NTM TCEAL4 USP39 MKNK2 RSRP1 NEFM ADD1 ARHGEF2 ACBD6 NRXN2 UQCRFS1 CALM2 DHCR7 DYNLT1 ACAT2 TRPS1 DNAJC24 CCDC92 LY6H HSPA1A NDUFB4 RC3H2 AK1 ABCB8 ABCD3 PSD2 TXNL4B ZNF292 RGS10 RPS3 PRELID3B ABCC8 RPL26 PIANP CHTOP HSPA1B PIMREG CST3 MRPL51 SUCLA2 BCAS3 CLIP1 SOX11 RAB5C SON BDP1 OLFM1 COL2A1 GLT1D1 DLX1 FNBP1L ALCAM PPP1R1C MYT1L CNOT2 UCHL1 C1QTNF4 SH3GL3 EMC9 SMAP1 CFL1 CXCR4 NKAIN3 CBR1 UBE3A SMAD9 ZC2HC1A CLU DYNLT2B DYNC1H1 PPOX CRX ZSWIM3 MYL12A HJURP HBB MRPL54 DENR ADGRA3 MAD2L1BP PAIP2 CREBRF VN1R1 ZNF845 AAGAB HBA2 DNMT1 TIPE1 EWSR1 CNTN2 NDUFB3 ACACA NDUFAF6 SLC35A5 SLC17A6 BBS7 TP53BP1 CSPP1 PPIA ARGLU1 TTC7B ACTL6B ATP5PD TGFB1I1 CMTM6 ZBED8L SH3KBP1 CLGN PARP2 NDUFC2 RPL23A ACHE AARS2 RPS29 MT-ND2 CLDN5 NAV2 EIF4G2 PLEKHJ1 FAM32A CLNS1A GALNTL6 SMARCD1 DRAM2 NBDY SSTR2 NRXN1 RCVRN HSBP1 ATRAID VEZF1 CRIPT SFRP2 PLRG1 TM2D1 SUOX H3-3A RBM39 ZFHX3 SYT7 RBP1 PPME1 GTF3C4 CHMP5 FABP3 ELAVL4 SLF1 SNRPB RPL36 ACOT7 SYT4 UST SERPINE2 CHML SCN2A MIER1 HERC3 GJC1 RBM25 YWHAB IRX2 RPL39 AKAP9 GDAP1L1 S100B RBPJ AAAS AARS1 HMGN1 SRP19 TRIB2 LYPLAL1 OCIAD2 CD59 ELMOD2 DCTN3 B3GALT1 MIB1 CKS2 FSD1 MT-ND1 ITGB1 ACAD8 NAGK AFF3 HSD17B4 ADAM22 BOLA3 KIF21A STAMBP CBX8 STX7 RAN MAP1LC3B ATP6V1A NDUFS7 RPP38 NRN1 PCBP4 CRABP2 ACVR2B GNAS VEGFB MYG1 ISG20L2 SH3BGRL3 ALG5 ECEL1 PKIB TSC22D1 RTF1 FUS KLHL32 HIC2 RNH1 RPLP0 ADSL PRPH FOS AAMP BCKDHB ZC4H2 LHFPL4 GAS7 SDHD SST RPL37 CEP164 RPA3 PFN1 RND3 CHCHD2 SUPT5H ATP5MC2 TAX1BP1 GPI FSTL1 NEFL ANKRD26 PRMT2 SFXN1 ERG28 GAP43 HSPE1 ZNF532 TTYH3 ZNF281 TECR KIF5C KRT10 MRPS18C ACTG1 GNG12 RBPMS CDH7 ERO1B TCEAL3 MT-ATP6 RPL19 PTS GRIK5 ATRX USF2 ASF1A C12orf57 LRRFIP1 LYSMD2 CKB H2AC6 NKAPD1 ATP8A2 PLPPR1 ETFB CRYAB SMIM29 MTMR6 MAPT TUBB VAT1 PDAP1 UQCR11 MYL6 HBA1 LMO4 PTPRF ABCD4 ADAR ATP5MK HSF4 ARPC1A DDX39A CLSTN3 RPS21 DCUN1D1 ABCA5 PRRC2C PDC CNR1 CORO1C MT-CO3 DCAF10 APBB2 SMN1 FAM20C MSTN MT-CO1 EVL PTMA MT-CO2 SULF2 DDT TMEM106B RPS27A LRATD2 ROGDI VAMP2 IGBP1 TUBA1A PDHB ANKRD11 IFI16 ATP6V1G2 ATAT1 BLVRA RPS4Y1 R3HCC1 GNL3 SRCIN1 SORBS1 RNASEH2C CCDC28A CLUH PTDSS1 FOXK1 RTKN GSK3A C14orf119 COQ3 USP9Y

Column: pbio.3000365.s011.xlsx-tmp_PCA_main_geneList-PC1_negative_genes
Caption: 2.3E-12, and the negative genes were related to cell division (P value = 2.4E-10) (**S1 Table**)  PCA gene and GO of two tissues.GO, gene ontology; PCA, principal component analysis.(XLSX)  Click here for additional data file
Genes (99): IGFBP5 BMP7 PLD5 NOTCH2 SLC6A20 ALDH1A3 PLAC9 SLC7A2 SLC6A13 TMEM98 ITGAV SEC14L2 CTSD PMEL CST3 MYRF PDPN ASAH1 CNDP1 RPE65 CTSH TPP1 SLC38A11 TRPM1 SLC3A2 SLC2A1 SEMA3C PLAAT3 RGR WLS GALNT10 TIMP3 FRZB NOG SGK1 SFRP5 DHRS3 TPRN CYP27A1 DCT NCCRP1 PLTP RLBP1 SERPINF1 SPARC SULF1 GSTP1 SDC2 TYRP1 KRT8 SFRP1 EFEMP1 ASB13 DDR2 CLIC6 NHERF1 TYR VAT1L SLC7A5 CDO1 ENPP2 KRT18 SLC16A8 BEST1 APOE GEM SOSTDC1 LAMB2 APP TSPAN10 FGFR3 MITF GPR143 ELN GPNMB GJA1 GNG11 SLC39A12 SLC22A8 MET LRAT TRPM3 COL8A1 SESN3 SLC7A8 LRATD2 PTGDS INPP5K EZR SLC5A6 TNFRSF14 CRISPLD1 TTR ERMN BMP4 FSTL1 WFDC1 NPC2 TTLL4

Column: pbio.3000365.s011.xlsx-tmp_PCA_main_geneList-PC1_positive_genes
Genes (97): GDAP1L1 BNIP3 DPYSL2 NEFM NCAM1 NNAT NDRG4 MEIS1 DPYSL4 PRPH TUBB ENO1 DYNC1I2 SCG3 MARCKS TBCB BMERB1 YWHAQ CDKN2D SOX4 UCHL1 DPYSL3 ACTB NRN1 NEFL ATP6V1G2 GNG2 CALM2 CKB TMSB10 TUBB2A MLLT11 CEND1 CHGB RORB STMN1 PCSK1N DPYSL5 ADD2 SYT1 ISL1 CRABP1 PAFAH1B3 PTMS ELAVL4 RPL10 ACOT7 H3-3A OLFM1 MAPT PAX6 PTMA RTN1 SNAP25 TSPAN7 L1CAM TPI1 JPT1 SUMO2 CRIP2 MAP2 SYT4 STMN4 CRMP1 INA TMSB4X TAGLN3 EBF1 BEX1 NHLH2 GAP43 TPPP3 MAP1B DCX TXN ADCY1 PGK1 RBFOX2 SRRM4 FNBP1L LDHA NTM NSG1 SCN3A MGARP STMN2 SNCG MARCKSL1 TMSB15A TUBB2B CFL1 CELF4 CD24 TUBA1A ENO2 COX7A2 C14orf132

Column: pbio.3000365.s011.xlsx-tmp_PCA_main_geneList-PC2_negative_genes
Genes (99): CKS1B TGFBI MEST KCTD12 NUF2 CENPE PRDX6 CKS2 EDNRA RRM2 B2M ZFP36 SFRP2 COL3A1 HELLS KIF23 ID1 COL1A2 UBE2C JUN MAF ZFP36L2 RPLP0 CPED1 PCLAF RPS20 MDK LPAR6 ANLN PRC1 PLPP3 ZFP36L1 TPX2 RPL37 RPL23A ASPM CENPF IFITM2 RPS14 CDK1 HMGB2 ID3 GTSE1 FOXC1 ZWINT HBE1 FBN2 HJURP FBXO5 RPS3 CDC20 NASP HNRNPA1 LGALS1 SMC4 FBLN1 IFI16 ID2 S100A11 CLIC1 PTTG1 NPM1 DNAJB1 TOP2A COL1A1 SHISA2 CTSC PPP1R15A CCNB1 HBZ PITX2 TYMS RPS6 HSPA1A TK1 IFITM3 CCN2 PFN1 OLFML3 PCOLCE COL4A2 H1-3 CD99 HMGA2 RPS18 HSPA1B RPS19 BIRC5 DLGAP5 NUSAP1 RPLP1 MIS18BP1 CCNB2 NDC80 KIF11 TACC3 MAD2L1 AURKB MKI67

Column: pbio.3000365.s011.xlsx-tmp_PCA_main_geneList-PC2_positive_genes
Genes (96): MT-ND4 COL4A3 BCO1 PNPLA3 OPCML SLC39A12 ATP1A3 RIMS2 SLC40A1 PCP4 INPP5K FYB2 MORN1 PCBP4 PCBP3 PARM1 SLC6A20 CDHR1 SULF1 ENO2 MT-ND1 RCVRN BEST1 TIMP3 WFDC1 SPTBN2 SEMA3C TTR WFIKKN2 SLC22A8 VAMP2 ITGAV CLIC6 SLC6A12 ANK3 ABCC5 CSPG5 ITGB8 MFSD2A NBEA TTLL4 GNB3 UBAP1L NR2E3 ADAD2 ATP1B2 APLP1 VAT1L BTBD8 SEC14L2 CITED4 ENTREP1 APC SFRP5 PRNP RP1 FAM107A SELENOW PDC SEZ6L2 CRX OTX2 FRZB RLBP1 PLEKHB1 ROM1 TMEM72 AIPL1 GPX3 COL8A1 DUSP4 SMOC2 RGR SRRM4 SORBS2 SLC1A7 GALNT11 RPE65 TPRN ST6GALNAC2 ERMN CYP2W1 CYP27A1 NRL GEM SLC16A8 SLC6A13 NTM GPM6A PTGDS NEUROD1 ADAMTSL3 SNAP25 UNC119 AMER2 CADPS

Column: pbio.3000365.s020.xlsx-Fig2A-Gene
Caption: Numerical data for all figures.(XLSX)  Click here for additional data file
Genes (69): RP1 SHISA2 GPNMB PRDM8 CA10 NRXN3 WIF1 PMEPA1 TF ELN DHRS3 MYT1L TYR CNTN2 ONECUT2 TFAP2A L1CAM MIS18BP1 SULF2 LGI4 NEUROD4 NHLH2 ITGB2 CSF2RA TRPM1 AIF1 NRN1 FZD5 ONECUT3 LHX9 CRB1 ONECUT1 RCVRN CRX S100A11 POU6F2 TYROBP EBF1 NR2E3 GJA1 TFAP2B COL2A1 LAPTM5 SRGN SPON1 VSX1 SLC1A3 PLP1 EBF3 NRL GRM6 KLF7 PDC PROX1 ROM1 SLC7A8 FCER1G RNASET2 SOX2 AIPL1 CPAMD8 IGFBP5 PLPP3 PLXDC1 TYRP1 POU4F2 GAD2 FABP7 CSF1R

Column: pbio.3000365.s020.xlsx-Fig4A-Gene; pbio.3000365.s020.xlsx-Fig4B-Gene
Caption: Numerical data for all figures.(XLSX)  Click here for additional data file
Genes (38): CEBPB MITF MAF BHLHE40 JUNB IKZF1 VSX1 CRX POU4F2 KLF2 POU6F2 NPDC1 ETS2 ONECUT2 CEBPD RUNX1 SPI1 SOX4 TFAP2D SMAD3 RAX2 IRF8 ONECUT1 RAX FOS FOSB MEIS1 OTX2 KLF7 NEUROD1 BHLHE41 MEF2C NRL ELF1 PRDM1 ATF3 SOX2 VSX2

Column: pbio.3000365.s020.xlsx-Fig4C-Target
Caption: Numerical data for all figures.(XLSX)  Click here for additional data file
Genes (182): RHO RCVRN CNGA1 STAC2 FRMD5 SCNN1A SIK3 RS1 NTM CACNG5 PRL STX3 DRC10 IMPG1 GUCA1A SAG PCBP4 RTBDN FSTL5 BAZ2B NXPH4 KCTD6 MADD MPPED2 PLCH2 DGAT1 RBP3 KCNV2 PLEKHB1 CTRC PDE6G GSTT4 CRY1 CABP2 RRAD RIMS2 PROM1 KATNIP KCNF1 KYNU MAK EGFLAM VSTM2B CBX7 TAFA4 FILIP1L PDIA5 ZNF320 INTS3 SAMD7 ISL2 GUCA1C ARR3 REEP6 ZFPM2 FAM43B SLC25A27 ACSL6 PDC SSX2IP CRYM LRIT2 SLC6A17 FAM161A VIPR2 RP1 C5orf46 PPEF2 LEFTY2 CLNK RAB11FIP4 TTLL7 CRX PRLHR TCEANC FBXW11 SLC1A7 CPLX4 USP2 DIABLO NRL F5 SEZ6 CASZ1 GNG13 CAMK2D NPVF LRRC4C PCARE CDHR1 GNGT2 NEUROD4 SLC5A8 CTBS SEMA4B CAMKK1 LLGL2 RALGPS2 TMEM108 GNAT1 TTC8 SCRG1 ANKRD33 PTPN13 TGM1 OPRK1 COL19A1 PHF21B GNGT1 BTBD8 DGKB ARL4D SAMD12 PRPH2 SULT1A1 NPTX1 ABHD14A DAND5 RAB40C NR2E3 PRKD3 VSTM2A SNRK STON1 SLC38A5 NTNG2 NETO1 UNC119 RNF220 NDRG1 FRMPD2 GADD45G GNB3 ESPN ZNF385B GTPBP1 C7orf33 ING2 DPH1 KCNK3 TP53INP2 IMPG2 GRM6 CDK5R2 MFNG CNGB1 AGTR1 KCNH6 FBXO32 MYO5B COBLL1 PCP2 USH2A SLC60A1 TP53AIP1 DBP RPGRIP1 NEUROD1 FERMT1 BICDL2 GRIK3 CATSPER2 USP6NL MPP4 JPH3 TRPV1 CKMT1A VEZF1 PTP4A3 GDF10 FGF1 EPB41L2 TMEM91 RAX2 MTFR1 RIOX2 PDE6H TRPV3 NEUROG1 TNIP3 TRIM9 KRR1

Column: pbio.3000365.s020.xlsx-Fig6C-Early_RPE_RPE_5W_emb1_rep1_11
Caption: Numerical data for all figures.(XLSX)  Click here for additional data file
Genes (26): HSPA1A RLBP1 PLAAT3 EFEMP1 LRAT DCT PLCE1 RPE65 MDK CYP27A1 RGR TTR CRISPLD1 ITGAV WNT2B HSPA1B PLTP ABHD2 INPP5K PTGDS CST3 ITGB8 ID3 HACD3 SOX11 PAX6

Column: pbio.3000365.s020.xlsx-Fig6HI-RPE_RPE_5W_emb1_rep1_11
Caption: Numerical data for all figures.(XLSX)  Click here for additional data file
Genes (7): SLC3A2 RRAGC SLC7A5 FNIP2 RRAGD RPS6 ATP6V1C2

Column: pbio.3000365.s020.xlsx-Fig8AB-Gene
Caption: Numerical data for all figures.(XLSX)  Click here for additional data file
Genes (98): CERKL LRAT ARL3 CEP78 PRPH2 ABCC6 DHX38 COL2A1 IFT140 RAX2 NR2E3 PRPF31 RP1 CIB2 CA4 HARS1 RPE65 NRL CYP4V2 ABHD12 PCDH15 USH1C BBS2 IMPDH1 HGSNAT SNRNP200 SPP2 TLR4 KCNJ13 USH1G HMCN1 KIF11 C2 CLRN1 PRPF6 CRX EMC1 KIZ RDH12 KIAA1549 PCARE OPA3 BEST1 FSCN2 AFG3L2 FAM161A ROM1 CNGA1 CFB CFH HK1 HTRA1 AGBL5 ERCC6 CFAP418 ARMS2 BBS1 TOPORS RHO IDH3B WHRN EYS IFT172 ARHGEF18 CRB1 TREX1 SEMA4A ADIPOR1 MAK RP9 FBLN5 IMPG2 PAX2 ATXN7 CEP250 TLR3 ARL6 ARL2BP MYO7A JAG1 AHR PRPF3 MFN2 VCAN ADGRV1 SAG KLHL7 COL11A1 PRPF8 USH2A ARSG CDH23 PRPF4 GUCA1B ABCA4 C3 CNGB1 DHDDS

Column: pbio.3000365.s020.xlsx-s2J-C2_S3_RET_7W_emb1_rep1_4
Caption: Numerical data for all figures.(XLSX)  Click here for additional data file
Genes (89): LGI4 CPAMD8 C1QB SPARC ATCAY CCL2 DKK3 MIS18BP1 CHGB TOP2A SYT4 GAP43 GPR183 CDCA8 BEX1 CLDN1 SMC4 CRMP1 MKI67 ST3GAL1 GJA1 MAPT CD74 C1QA AIPL1 HMGB2 SAT1 AMER2 NEFM OTX2 BGN CCL3L3 PRC1 PFN1 GNB3 CNTN2 PDC PRSS35 AURKB TF HNRNPA1L3 NEFL PLP1 INA SCG3 ATP6V1B1 RCVRN COL9A2 CALB1 MGP CENPF SRRM3 PAICS CDK1 CKS1B HLA-DRA ADCY1 CCL4L2 LAPTM5 DAPL1 STMN2 ALDH1A1 EEF1B2 TUBB2A SHISA2 CKAP2 KPNA2 CKAP2L TYROBP HLA-DRB1 H2AX GPM6B NSG1 PTTG1 UBE2C SLC1A3 PRPH NUSAP1 WIF1 SFRP2 MCM2 FABP7 CKS2 FCGRT RLBP1 PLD4 DLGAP5 ISL1 TFAP2B

Column: pbio.3000365.s020.xlsx-s3A-Gene
Caption: Numerical data for all figures.(XLSX)  Click here for additional data file
Genes (160): MSRA ROM1 IGF1 SLC1A3 UCHL1 RASGRP1 CNGB3 RHOBTB1 RLBP1 RAB41 PDE6G SCN3B CNGA1 SLC12A7 KCNMA1 TF CP SCN9A SPP1 ONECUT2 FOS PLA2R1 LPCAT4 VAT1L SLC4A7 GLUL ST18 CC2D2A GPM6B RGS20 CNTNAP2 ARR3 EYS CADPS HMGN1 GAD2 SLC2A1 PDE6B COL4A3 PDE6A WIF1 STAC2 SEMA5A TRDN EGFLAM CHN2 MATN2 PRELID2 GNAT2 REEP6 GNGT1 NR2E3 KCNB2 PYGL MAPKBP1 CNGB1 MAP1B SLC24A1 PRPH HKDC1 MICAL2 RGR NRN1 KIAA0930 STMN2 TFAP2A SYNE2 CELF4 PROM1 TENM2 ONECUT1 SAG EPB41L2 GNB1 NETO1 CAMKV CCSER1 GNAT1 TRANK1 MAK PLXDC1 SULF1 DLG2 GPX3 ENO2 F3 KDR RPGRIP1 ABCA4 AIPL1 GUCA1C INA MPP4 RHO SLC4A3 GRM6 GAD1 SLC24A4 PPP4R4 SNCA TRPM1 PLXNA2 LSS AQP4 HES1 TMEM215 PRPH2 CLU PFKFB3 CAMSAP1 DUSP1 CARTPT CEP104 FRMPD4 NTM KCNV2 ABI3BP A2M PODXL MLXIP RP1 BTG2 ADGRL3 EGF RCVRN RBPMS IGSF9B DPYSL2 MAPT PEX5L FRZB LRTM1 TFAP2B THRB ZMYND19 RAB17 RTN1 GABRG1 GFRA2 SLC4A10 COL11A1 AHI1 PLA2G5 GAP43 GPC1 SIK1 PPEF2 SLC6A1 UNC119 CA10 NDRG1 CMYA5 SYNPR DOCK10 NEFL EBF1 TENM1 MPPED2 OLFM1 SYT4

Column: pbio.3000365.s020.xlsx-s8-Gene
Caption: Numerical data for all figures.(XLSX)  Click here for additional data file
Genes (74): NR2F1 TMEM126A FZD4 INPP5E IQCB1 RTN4IP1 IFT140 PGK1 CEP290 CLN3 MVK CNNM4 MFN2 SLC25A46 BEST1 GNPTG CNGA3 RB1 HMX1 ADIPOR1 TSPAN12 MFRP HGSNAT MAPKAPK3 OPN1SW ACO2 CC2D2A NBAS LRP5 EXOSC2 ABCC6 ASRGL1 MT-ATP6 ITM2B MTRFR NR2E3 OPN1LW MKS1 CEP164 CSPP1 COL9A1 IFT81 OAT CAPN5 ACBD5 CNGB3 RBP4 PLA2G5 ELOVL4 OPA1 CYP4V2 LAMA1 ADAMTS18 CRB1 NDP PROM1 FLVCR1 ALMS1 HARS1 DMD CDH3 CHM RCBTB1 ZNF408 INVS AHI1 RS1 RGS9 AFG3L2 OPN1MW RLBP1 ABHD12 RGS9BP CACNA1F

Column: pbio.3000365.s016.xlsx-cell_cycle_gene_list-G1_S
Caption: Next, we analyzed the cell cycle features of each cell class we identified (**S6 Table**)  Cell cycle gene list.(XLSX)  Click here for additional data file
Genes (43): RRM2 BRIP1 CLSPN RAD51AP1 RFC2 TYMS E2F8 CASP8AP2 RPA2 UHRF1 UNG EXO1 GINS2 PCNA CDCA7 UBR7 BLM MSH2 MCM4 CCNE2 MCM6 CDC6 HELLS DSCC1 WDR76 POLD3 RAD51 SLBP MCM5 NASP CENPU USP1 FEN1 POLA1 RRM1 GMNN CHAF1B TIPIN PRIM1 DTL CDC45 MCM2 ATAD2

Column: pbio.3000365.s016.xlsx-cell_cycle_gene_list-G2_M
Caption: Next, we analyzed the cell cycle features of each cell class we identified (**S6 Table**)  Cell cycle gene list.(XLSX)  Click here for additional data file
Genes (54): TTK CKAP5 CKAP2L PSRC1 AURKA SMC4 TUBB4B CENPA CENPF ECT2 HMMR PIMREG CDCA8 CDK1 G2E3 CBX5 LBR CDCA2 TOP2A NCAPD2 UBE2C CKAP2 CKS2 NEK2 ANP32E TPX2 CTCF CKS1B CDCA3 NUSAP1 KIF23 RANGAP1 HJURP NDC80 DLGAP5 CDC25C ANLN CENPE BUB1 HMGB2 CDC20 KIF20B BIRC5 KIF11 NUF2 AURKB TMPO JPT1 GAS2L3 KIF2C MKI67 TACC3 CCNB2 GTSE1
